Paper: PMC12216819
Source: Rummagene, which extracts columns of genes from supplementary tables. Genes are given as human symbols even where the study used another organism, and not in the table's order.

Column: 41598_2025_Article_8491.nxml-Table_1-Gene_name
Genes (13): TNF BTK MMP9 CD55 TLR7 CXCR3 TLR2 CCL3 CCL4 CCL7 GAPDH CCL2 CXCL12
